Paper: PMC10972930
Source: Rummagene, which extracts columns of genes from supplementary tables. Genes are given as human symbols even where the study used another organism, and not in the table's order.

Column: Table1.XLSX-shDrp1_vs_control_noMTC_txt-Gene_ID
Genes (1440): COL3A1, EXD1, GATA4, H4C8, RAPGEF4, NRP1, SNX10, NGFR, VAT1L, TACC2, RHOV, NR4A3, GREB1L, CRISPLD2, CALML6, TSPEAR, FSTL3, LDB3, PTPRU, BIRC3, H2AC13, MYLK3, ADAM19, ZP2, AQP10, SHISA5, ERBB4, PLPPR5, AIFM3, AZU1, HTR7, SCG2, ID2, RCOR2, JAK3, CCDC74B, PRSS53, WDR97, CCDC87, SMAD6, ARSJ, PGM2L1, LRRC32, MYO7A, BICDL1, HAPLN2, AKR1C3, FAM184A, CA9, TAGLN, SGMS2, CCSER1, BEX5, PCSK6, MUC5B, GPT, SLC22A13, RHBG, EFHC2, AFF3, LOX, SYT8, CABP7, DKK1, RNF207, IL31RA, LUZP2, SPATA31F1, P2RY6, TGFB2, PLPPR3, HID1, NMI, WNT6, CAPNS2, CHRNA9, CA12, MAFB, EPHX4, GPSM3, NMNAT2, BHLHE40, PIK3CD, RAMP2, CRB1, PRSS23, HMSD, CHST9, SNTB1, VWA5A, ENTPD8, PROCR, AJAP1, PHF21B, CYP3A5, PLEKHG5, PPFIBP1, CX3CL1, KIF26B, JDP2, MLLT1, ITM2A, POU2AF2, GPR37, PLXNA2, ISL1, CHRDL1, ELFN1, LURAP1L, DLG2, PLIN5, PRIMA1, MYT1L, FRMPD1, ARHGDIG, SLC29A4, PLAC1, FBXW12, EVC2, IFITM2, CNTN3, TBX3, IRF6, CFH, PDIA2, OSGIN1, ADGRB3, C10orf71, FGFR2, SLC16A4, TMEM176B, PXDNL, PXDC1, GSDMD, ADAMTS3, BRSK2, PDZRN4, GRIP1, RASA3, JPH1, TMX4, HSD11B2, SLC5A5, PRCD, RASGRP1, BCL6B, PTX3, TCTA, ZBTB7C, ISG15, CTSA, SNCAIP, EDNRA, FRRS1L, MEGF10, C5orf46, IL13RA1, DEPTOR, APOBEC2, IGFBP3, PTPRN2, CHST13, RAB26, ADORA1, IMPA2, ENPP6, COL9A2, PTGIR, CCM2L, RGL3, KLF2, TMEM170B, PKHD1, GOLGA8S, PAEP, DRD2, GPR158, OCA2, DCST2, GLRB, KCNT2, AQP5, NKD2, CDH3, DRC11, PPFIA4, TH, MAOB, ADA2, OTUD7A, EPAS1, CBLN2, ASCL1, GRHL1, CHAT, GPR78, TMEM26, GPR176, TMEM169, REP15, ATP8A2, SLC29A2, CES4A, FGL1, PLCH1, PEG10, CNTN1, TRPM5, VDR, CCN6, NTN5, CPS1, ARPP21, DLL3, NPPA, IL15, FAM222A, CPED1, CHGA, MAP3K15, GAL3ST1, BFSP1, KLF6, ROM1, FLRT1, CASP8, RYR1, FABP6, EML2, IGFBPL1, TGFBI, COMTD1, DMD, HMGCLL1, AMER3, IGSF10, EGLN3, EXPH5, GDF7, NPPC, PDK1, PLXNA4, GBP4, CLIP4, NEUROG2, PLAU, TMCC3, ANO4, PHLDA2, AGT, DUOXA1, TDRD12, ALK, KCNH2, ABCG1, PLK2, BEND4, SAMD11, TNS2, LPAR6, CSPG5, HYAL1, MTMR11, BMP7, POU2AF3, ADAMTS14, NECAB2, VSIG2, S100P, OBP2A, RGS13, PHETA1, SYT3, KCNAB1, HOOK1, CHL1, MYOF, MOXD1, AK5, DOCK2, ALDOC, H2BC4, GNGT1, GATA3, CAPN6, FOXC1, RRAD, COL9A1, ST3GAL1, ILDR1, GCKR, MYCL, CRYGC, SEMA4A, FAM124B, LRRC36, SH3PXD2A, RGS11, CASP3, CACNA2D2, TSPAN2, GRIA2, DENND1C, POMC, LAG3, LRRC55, BCAN, CNNM1, VTN, CAPN12, A2M, PRTG, LSR, HSPA1A, GDPD1, GAREM1, CHD5, IL12A, MBNL2, STXBP5L, SERPINE1, IGF2BP1, HSF4, CNTN6, HHIPL2, CD6, EGR1, DLX5, NAB2, RGS2, TFPI, CHRM3, ADAMTS16, SULT1C4, SLC17A8, FGFBP2, GOLT1A, AK4, ADGRB2, AQP1, DDR1, ATP8B4, C2orf15, TRIM7, ANKRD65, E2F8, MMP15, RNF175, FAM241A, PDZD7, DUOX1, MAGEC2, GPER1, THSD4, TUBB4A, RAMP1, SDK2, MRGPRE, CCL2, HOXD1, ILK, ARSB, SHISA7, HSPA4L, CELF6, SLC30A3, ARHGAP36, TNC, CHRNA1, PTGDS, TNFRSF19, GASK1B, SAXO5, SIAH3, TMCO4, MYO1G, AKAP19, UGT8, ATF5, ITGA5, GPX8, COBL, GDPD3, THBS2, TNFAIP6, TESC, ARID3B, FLT1, ASCL5, PPP1R3G, ODAM, LCN15, C1QL3, VIM, APLN, UPB1, LAMA5, SAT1, JAG2, HTR3A, STARD4, HBQ1, OLFML1, CTSB, STPG2, SOX9, GPNMB, CNTNAP3B, OSMR, KCNJ11, DDIT4, S1PR1, LINGO1, NR5A2, TNFRSF14, UNC79, DDX25, TK1, RASSF10, GREM1, GPR155, NELL2, MB21D2, PLPP4, CASQ1, ANKDD1B, UCN, INSYN1, COXFA4L2, CLSTN2, DIO3, ST8SIA2, MAPK15, GRIN1, GXYLT2, CHRD, NTRK2, TRIO, TMEM151A, KCNH7, RIMS3, PRKN, SYTL1, RHPN1, RCBTB2, TMT1B, ARHGAP27, OTOF, AGTR1, SPAG4, CMPK2, CUBN, SDSL, PCSK2, TNIK, L3MBTL1, NKX3-1, P3H2, IFITM3, BCL6, CAVIN2, MVP, VGF, GBP3, SLC2A10, BDKRB2, MOV10L1, PRKAA2, CNTNAP4, GBP2, OLFML3, S1PR5, COL1A2, RUNDC3B, TXK, INHBA, DKK2, SH2D5, XKR8, ICAM5, ZSCAN10, GKAP1, EPB41L2, HRH3, ISLR2, GPM6A, FOXI3, CASKIN1, PCDH10, C1QTNF5, GIPR, CIBAR2, NPY, CHRFAM7A, DENND3, CHRND, GALNT18, ARHGDIB, TFPI2, ASIC1, PALMD, IL6R, NQO1, NDP, SHANK1, RSPO4, EVX1, RRM2, PCDH9, LDB2, WFDC1, PHLDA1, POTEF, ATP2B3, HTR4, MSTN, CD68, SLC34A3, GADD45G, C10orf90, SNX32, ANGPTL4, HS3ST3A1, HLF, FMN1, QPCT, MARCHF11, NRGN, KCNS1, HSPA1B, TLX2, IGFBP6, SLC8A2, LFNG, WDR93, SYT2, MAMDC4, SSC5D, CDH11, TENT5B, NPTX2, C9orf50, CGREF1, TBX4, ARHGAP42, SYNM, ESRRG, FOS, HIF3A, MAP3K5, TRABD2A, CITED2, SPINK4, UTRN, RD3, PCDHGB4, SLC6A15, HIRIP3, UBE2QL1, GABRD, TMEM200B, SFRP1, MYL11, LIN28B, ALDH1L2, GFRA2, NPY4R, TYRP1, CARTPT, S1PR3, BTN1A1, DBX1, PAK5, MYO18B, TBXT, ZCWPW1, GJA1, TCF19, CFAP184, CDH15, GRIA4, SLC11A1, CACNA1B, CRTAC1, DEGS2, HS3ST2, RAB27B, TNS3, ABHD2, MBP, TRIM74, PTCHD4, LBX2, APCDD1L, B3GNT7, GOLGA8O, KLHL32, HTR2B, THPO, INSYN2B, RET, CNTNAP5, LYPD3, ERC2, TNFRSF12A, CD38, ARHGAP18, NEFM, GOLGA8K, ZNF560, ERICH3, KIZ, SYT16, PDE4C, FGFR3, C14orf180, RBM47, SQOR, SOCS3, MLXIPL, ANKRD18A, INS-IGF2, PTPRD, N4BP2L1, CALHM5, BEAN1, ARSL, PTGS1, RALGPS1, DNHD1, SHBG, NSG1, CHRNA7, SMAD7, CNTN2, ALDH1A3, DNAH7, PPP1R3C, ADD3, PRSS35, ADGRG1, HNMT, SHANK2, TRIM67, MSX2, FMNL1, NCAN, HRH1, MXI1, ELN, TMEM255A, SOWAHA, PRSS56, RGS4, PHYHIP, SHROOM2, ICA1, ID1, DOCK9, PAPPA, BANK1, COX4I2, TRIM29, ZNF385C, CYP26A1, ARHGAP1, PTGES, MOCOS, SLC4A8, PCDHGA1, OAS1, GOLGA8J, HSPB6, SOSTDC1, CIMAP3, COL14A1, SMTNL1, PGCKA1, MGLL, LIAT1, TENT5C, ELMOD1, ARHGAP9, ATP1A3, ANO5, PTPRF, PGGHG, COL13A1, MBL2, TMEM130, CES3, SLITRK5, OBP2B, GALNT14, SCGN, KDM4C, PTHLH, STRA6, DUSP9, SEC16B, EVA1A, FXYD5, PABPC5, NACC2, ACOXL, VPS13A, TMEM37, MTMR7, NEURL1, GPX3, MIOX, PRKCA, CDKN2B, CAMSAP3, CDHR1, MYZAP, PPP1R13B, AKR1C2, PRKAB2, PLPP3, GPR160, PTER, CNTNAP3, PIPOX, ABI3BP, KCNG4, DQX1, ACTN2, LINGO4, FUT7, MCTP2, DCN, LRRN1, PTPRE, MYT1, TMEM88, CFD, PROM1, DISP2, CD274, SOX6, LPAR1, EDN1, LAMA1, CYSLTR2, MPPED2, SH3BGRL3, NEU4, ADAMTSL2, IL11RA, EDNRB, TENT5A, PLAGL1, KCNN3, POTEM, PLCE1, HAPLN4, LANCL2, EGR3, SCARA3, LEPR, SLC16A10, ONECUT2, CXCL12, KCNQ4, APOB, GFPT2, NEURL2, NANOS1, CARD11, SYT12, COL23A1, MGAT4A, ZNF385D, SVEP1, SLC7A4, AMH, GPR68, TMEM74B, TMEM266, SLC27A2, RFPL1, CCDC136, PID1, SUSD2, CYP8B1, NTM, HTRA1, TOX2, ARMH1, PROX1, RAB6B, CHST8, SRRM4, IGFLR1, PKP2, SLC8A1, TMEM100, MORN5, STS, LRFN1, ZNF662, TCIRG1, CCDC110, SFXN5, SLC7A14, TRAF1, MYO15B, TMEM179, PCDHGC4, TLE3, NRP2, SLC7A11, DYNC1I1, CFI, TRIB2, MKRN2OS, NYAP2, NTNG1, LKAAEAR1, SLC22A31, PPP2R2B, TSPAN8, TRIM9, LASP1, SORBS2, ESPNL, PROM2, KLHL3, GBX2, TPM1, KLF9, ASIP, EXD3, PAH, CFAP96, LLGL2, CLU, LMX1B, LIMS2, NOXA1, COL19A1, SLAIN1, SERPINB8, GCH1, PFN4, FKBP6, ZDBF2, IFITM10, PDGFC, SLC9A7, CAVIN1, STK32A, IL13RA2, SPDYA, NRG1, PIK3AP1, NTRK1, HOXA13, SMAD9, PHYHIPL, FRMPD2, GRAMD2A, CCL21, SGK2, TBX20, PILRA, STARD8, GPR83, DBNDD2, SLC51B, WNT10A, SIDT1, HSPA12A, SNAI2, SLIT1, SYT5, GRIA1, SPTB, SORCS2, GSDMB, GAB3, SYNPR, OR1F1, SIRT4, VEGFA, RGS7, NNAT, HES7, IL12RB2, TMT1A, CENPM, CGNL1, PRDM11, ZDHHC23, ST3GAL5, RIMKLA, CFAP74, ASS1, C1QTNF3, MALL, FTCD, GCK, ICAM1, ID3, SLC1A1, COTL1, SPARC, ELOVL7, PLAT, FGF23, MT1E, APLNR, H1-2, NXPH2, PFKFB4, CORIN, CORO6, MUC12, CDK5R2, SLC30A10, LINGO3, FOSL2, PDGFA, ENC1, NUAK2, TTLL13, KCNK13, STOM, HES1, PEA15, GPR35, FOLR1, DACT1, CARMIL3, TNFRSF1B, TAGLN3, CBLN4, PTGER4, ANKRD29, ANO9, TPBG, TRIM73, ST8SIA6, ETS1, LUM, RNF224, PACS1, RHBDL1, TLR3, WNT8B, ABCC3, NELL1, GLS2, PSTPIP1, WTIP, GPC2, DLK1, TNFRSF1A, GOLGA8Q, C1QTNF1, NRSN1, MDGA1, CRHR1, BMX, MYO3B, B3GNT9, TMIGD2, ADGRL3, RINL, FZD4, ZNF257, SIK1, RSAD2, ATOH8, MNMIP1, KANK3, PCDH7, CCDC68, MGP, SLCO4A1, SPRY4, UNC13A, MAP3K21, MEGF6, NUAK1, PRKCG, ZDHHC19, ENG, PLK5, RTL1, PLCL1, ALOXE3, IGFBP5, VSTM2A, COL26A1, LCNL1, C1GALT1, FAM131C, ADAM12, CRYBB3, HMX2, C2CD4B, HK2, PRELP, GRM7, COL6A3, TRHDE, DDIT4L, FBN1, CPNE8, CRYBG2, IKZF1, GOLGA8T, GBP5, ISLR, AQP4, RASEF, TAS2R5, IFITM1, SERTM1, LRP1B, HES6, CRLF1, COQ2, CLDN9, ENKUR, DIRAS2, GLDC, KCNQ2, APOC1, SCN7A, AMHR2, NDST3, ICOSLG, ALS2CL, MYH15, SLCO4C1, TMPRSS5, SH3TC2, TDRP, NEUROD1, MATN3, ESPN, ISOC1, C1orf162, LRRC4, SIX2, CHAC1, BACE2, ULBP1, TSPAN7, BAALC, TAFA4, CCDC183, CHRM2, RASD2, TNNT3, PCOLCE, ZNF804A, DBH, EDEM1, OPRD1, KREMEN2, EGFLAM, TNNI2, H1-3, BNIP3, PLCXD2, TMEM278, CPAMD8, ZNF404, DUSP2, PTN, CCND1, APBA1, SHISA2, DNM1L, ZFPM1, EDIL3, ADGRD2, MFNG, SMIM17, TGM2, S100A3, FILIP1L, ZNF311, UNC5B, PIWIL1, FCHO1, NEIL1, DPT, FAM89A, ZFPM2, ASTN1, CRYM, ARRDC4, CHST15, SYTL5, SV2C, MSX1, SCN1B, SERPINI1, FAM162A, BASP1, CAMKK1, DOCK10, GDF6, TLR6, ADRA2A, KIRREL1, LRFN2, WIPF3, CTSS, GFRA3, SPINK5, TNFRSF9, COMP, UBASH3B, CDX1, GDAP1L1, NOTCH4, VASN, TPPP, GRID1, C1QTNF2, KIF19, INPP5D, LTB, CALCA, CFAP65, ROBO2, SH2D2A, SPX, INSM1, NIPSNAP3B, SLC16A12, TIMP1, CD34, RASSF4, LATS2, SLC24A2, TMEM38A, TLR5, SNAI1, FGD4, POU4F1, S100A2, ALPK2, GATM, TAFA5, NEK5, MTNR1A, EDN3, TNFRSF25, TTC34, LGALS9, PDE6C, C7, PPARGC1B, ADAMTS1, ACTG2, MYC, CEMIP2, PPP1R15A, PDE6G, SYN1, WWTR1, EPHA8, RBM3, CDKN1C, RHOBTB2, FSTL5, LAMA3, COL6A6, LMNTD2, HBEGF, S100A13, CCDC154, CPNE9, SAXO4, CUX2, RAX, RORB, DRAXIN, CFAP95, LEFTY2, ARPIN, POU3F2, ADAM11, NPC1L1, HOXC11, NDN, BMP4, NPTXR, SMIM10L2B, SLC35D3, C10orf143, GGT5, PLIN4, FAM217A, MAPT, MARCHF4, CFAP221, SGK3, COL16A1, ZNF556, SYNGR4, ST8SIA1, DAPK2, ENTREP2, H3C12, SLC2A12, GREM2, PNMA3, INSL3, LRRTM4, KRTAP5-2, COX6B2, PSCA, EPB41L4B, GNG3, CFAP90, FZD1, MPP4, PRR16, NEK6, KRT19, EFEMP2, MYO5C, IGFBP4, CEBPD, NUDT7, BTBD6, AMOTL2, TRABD2B, METRNL, CPA1, ADAMTS2, MECOM, ECM1, MUC1, PLCH2, ID4, TMPPE, NCKAP5, SMIM3, HS3ST5, GLRX, CXCL14, RAB3A, PRODH, ERICH5, TCF7L2, SSH2, SCUBE1, CCDC178, CXXC4, COL5A1, GNG11, NPAS3, CRABP2, HAP1, PCDH18, C1R, KIF12, GOLGA7B, CSF1, NLRC5, PAPPA2, TLR4, NPFFR1, THSD7B, ACP3, PLEKHA7, SLC16A14, ADAMTS10, TMBIM1, KIF4B, KRTAP5-9, LAMB3, LSP1, TJP2, TJP3, GSAP, PCGF5, HAS2, SLC6A12, ITPKB, CCDC78, SPRY1, UNC80, SCN9A, VWDE, IGSF5, ASIC4, PTPRR, KIF5C, CYP27A1, MYCN, GPRC5C, EPB41L3, MESP2, C6, SLC44A3, HLX, GABRB3, NRIP1, ZNF521, TMEM163, ASL, KIF1A, PLSCR1, ADI1, HTR3B, STX3, SPTBN4, NOD2, ARHGAP22, RELL2, LMTK1, CSRP1, GBA1, JAZF1, ERBB3, PAQR5, IL33, ATF3, BAMBI, EPS8L2, COLEC11, TENM4, RAPGEF3, ANXA1, SPARCL1, BGN, CATSPER1, SGK1, AKR1C1, S100A16, TMED1, NEBL, CCDC7, TP53I3, TLCD4, EPHX1, KCNB1, RRAGD, CLEC4A, SLC2A4, BHLHA15, TMEM229B, RDH10, NPR1, ATP8A1, SEMA6B, TCEAL2, DNAH2, H2AC7, MAN1A1, CDKL2, LMO4, FGD5, H3C4, SEL1L3, DAND5, LONRF2, CYSRT1, H2BC11, CDO1, USP44, SLC44A5, FZD5, CDYL2, PRR5L, CGA, IL1RAP, B3GALT5, MYO15A, SLC27A6, FREM2, LEFTY1, JPH2, PDE7B, LRRC4C, WFIKKN2, PDE5A, AGA, OLFML2A, PACSIN1, NRCAM, PTPRH, CELF4, CXCR4, BCL2, DHRS3, HRK, PNPLA7, GRB14, USP25, FBXO2, ACKR4, TSPOAP1, CAMKV, PNCK, VIP, RHOJ, PLD6, ABCA5, BMPER, GPRC5B, CDK6, MTUS2, FAM167A, FAM219A, HDHD2, IGF2, LGR5, TCERG1L, ADAMTS15, SUSD5, RASGRP2, CHRNA2, STC2, TMEM191C, FRG2, SULF2, SEPTIN4, FCMR, GAP43, MAP3K7CL, H4C3, MAP7D2, PCDH17, INHBE, TNIP3, TLCD1, CCN1, CDS1, PYCARD

Column: Table1.XLSX-shDrp1_vs_control_noMTC_txt-Gene_Symbol
Genes (1463): DRC11, NOXA1, TYRP1, ENPP6, PTPRF, ADGRD2, CYP8B1, PLEKHA7, ERBB3, CCDC78, H1-3, PLCL1, ASS1, TBC1D3H, CHL1, BCAN, HAS2, EGFLAM, SLC22A31, TBX20, TRIM29, GLS2, FAM217A, SLC29A4, MTMR7, GLRX, ISL1, NACC2, GPER1, NCKAP5, WWTR1, ALDH1A3, GCK, EXD3, PLXNA2, GKAP1, ADAMTS2, B3GNT9, SLC16A10, BFSP1, CSPG5, TMEM151A, ARHGDIB, SYT2, CNTN6, RD3, CHRFAM7A, DUOXA1, PDE4C, PLIN5, HAPLN4, C7, ULBP1, KCNK13, MIOX, PPARGC1B, GRM7, UBE2QL1, CHRNA2, ACKR4, IFITM10, KDM4C, SLC29A2, HTR3A, SOWAHA, MNMIP1, ARHGAP42, TMEM179, NDP, KRTAP5-9, DDX25, POTEG, B3GNT7, C1QTNF5, BASP1, MTMR11, GBP3, GOLGA8T, BEAN1, RIMBP3, EPAS1, FABP6, GNG11, DBNDD2, SLCO4C1, IL33, H1-2, TAGLN, SULF2, AFF3, ARHGAP9, CBLN2, ARPP21, SLC16A4, SLC11A1, CD34, FKBP6, S100A2, PLD6, ZFPM1, PTGIR, EDNRB, JAZF1, CDK5R2, JPH1, UBASH3B, PDZD7, PTGER4, PCDH9, RINL, CAMKK1, GRID1, NRP1, SCGN, RCBTB2, WNT6, CDKN1C, MLLT1, ELOVL7, CRYBB3, NTN5, CCDC136, LRFN2, PPP1R3G, EPB41L3, CNTN3, SLC7A14, SLC30A3, USP25, SEMA6B, IL13RA2, TMCC3, MSX1, THBS2, CELF4, PLCH2, NANOS1, TLX2, ICAM5, TENT5A, NECAB2, NRP2, CCDC178, ACTN2, GOLGA8J, CXXC4, CAMKV, MBNL2, GREB1L, PTGDS, AKR1C3, LMO4, ODAM, SLC35D3, LCNL1, CATSPER1, APOC1, CYP2D7, TMEM255A, APLN, ENKUR, MBL2, SLC34A3, DACH1, MAFB, MALL, TNFRSF14, H2BC11, GATA3, P2RY6, RRAD, ATF5, FRRS1L, SCN1B, VIP, GLDC, RELL2, TJP2, SORBS2, CES4A, ICOSLG, ZP2, PNCK, PCSK2, OLFML3, AGA, ALDOC, MYL11, CAPN6, PDE6C, TMT1B, SHROOM2, TSPAN2, SLC44A3, S100P, FREM2, COL13A1, SGK2, DUSP2, GPSM3, STARD8, TNNI2, CCL2, COTL1, ALK, CD68, SPAG4, PCDH18, WNT8B, NPAS3, DNAH2, GATM, HMSD, GDAP1L1, CA12, HOXC11, ERICH3, PLCH1, ST8SIA1, PLAT, LDB3, PLEKHG5, SLCO4A1, RRM2, CES3, BICDL1, CHD5, TRIM74, CFI, GRB14, NPTX2, SDK2, ANO9, ARHGAP1, IGFBPL1, ASIC1, GNG3, MSTN, CCN1, INHBA, MCTP2, NELL1, KLHL3, CHRND, SYT16, ADGRG1, FUT7, PTPRH, ASCL5, BEX5, LMTK1, MYO18B, SMAD7, TAFA5, ESPN, S1PR3, CA9, ABCG1, S1PR5, CPED1, PTGES, CIBAR2, CHAC1, LFNG, KCNH2, FGD4, FGFBP2, RASGRP2, RSAD2, SMTNL1, CHST8, TJP3, PAH, TFPI, MGP, SH2D5, BDKRB2, CCM2L, HS3ST2, CXCL14, RTL1, C1R, ARHGAP27, IGFBP4, ZNF560, NAB2, TMEM229B, LGALS9, CNTNAP4, ERC2, NRGN, CACNA2D2, TENT5C, MYLK3, TNC, MYOF, TMEM88, TTLL13, ST8SIA6, HES1, RHBG, C1QTNF2, CRHR1, AQP4, IGFBP6, H3C2, POTEF, PIK3AP1, RGS2, PLK5, COL16A1, ROBO2, ZSCAN10, CAPNS2, ZCWPW1, TNFRSF9, GPNMB, SQOR, GBP5, CSF1, OLFML1, INSYN2B, CYP3A5, DBH, ARSB, BGN, JPH2, CRB1, GOLGA8K, PCDH7, PAPPA, ACP3, PLCXD2, SMAD9, PTPRN2, BTN1A1, MXI1, CFH, P3H2, ST8SIA2, MECOM, FGL1, ADAMTS15, HBEGF, CFAP184, UPB1, ADAM11, ZNF257, EPHX1, LTB, TMBIM1, AKR1C2, CDK6, SCRT1, LIMS2, AQP5, MYH15, ONECUT2, ARRDC4, ENG, ZNF662, AK4, GALNT18, HS3ST3A1, ARSJ, LMX1B, CPNE8, HES6, NSG1, KCNQ2, GPR35, ATP1A3, SYNPR, NEK5, HSPA1A, ECM1, DDIT4, ABI3BP, POU2AF3, LANCL2, ACTG2, CTSS, CDH11, PIK3CD, TH, ABCA5, CALML6, TNFRSF1B, EPS8L2, MLXIPL, H2AC14, ILK, CCDC7, BMP7, FAM162A, STXBP5L, CHRNA9, PHLDA1, FOS, NNAT, RALGPS1, PABPC5, ILDR1, NOD2, COL9A2, GAREM1, SEL1L3, SOCS3, CTSA, CNTNAP3, ABCC3, BAMBI, RNF175, NLRC5, BCL6B, UCN, TTC34, ADAM19, BCL6, PRR5L, GATA4, APOB, SLC6A15, LPAR6, ANXA1, MFNG, SOSTDC1, SOX6, SLC8A1, CCDC68, SEPTIN4, TXK, IL6R, HLF, SHISA2, OR10AC1, FCHO1, PFN4, STOM, TRHDE, CELF6, ISLR, RNF224, MTNR1A, RAB3A, FSTL5, TNS3, MAOB, TBC1D3G, ELFN1, EXD1, QPCT, EML2, GRHL1, NCAN, TBC1D3F, SNX10, TNNT3, GPR160, ADORA1, SLC16A14, ELMOD1, KCNJ11, LURAP1L, TBC1D3B, PTPRR, B3GALT5, HSD11B2, IFITM3, INSM1, TRPM5, IL1RAP, ANGPTL4, RHOBTB2, AKR1C1, MATN3, CXCL12, MDGA1, BNIP3, MAP3K5, NPC1L1, SH3PXD2A, TCTA, ADGRB3, GALNT14, SNAI2, ERICH5, SPARC, OBP2A, TCF7L2, C10orf71, GPR155, PROM2, GADD45G, ANKDD1B, HTR4, MESP2, CGNL1, BANK1, TBXT, CHST13, SCARA3, NRIP1, GFRA2, POU2AF2, DYNC1I1, IL31RA, TGM2, NMNAT2, GOLT1A, MARCHF11, FRG2, KCNH7, MSX2, IL11RA, GDF7, SPARCL1, AMHR2, SORCS2, TSPAN7, SPRY1, ZNF311, BEND4, LONRF2, DPT, KCNAB1, TNFRSF1A, C1QTNF1, CABP7, PLAU, AZU1, WFDC1, NEURL1, TMEM176B, LRFN1, PTPRD, PTN, EPB41L2, ADGRB2, INSYN1, PRKN, TACC2, TAFA4, VIM, GCH1, UNC80, SPX, LAMB3, SPATA31F1, ANKRD20A1, ASTN1, GSDMB, CLU, TBX3, LUZP2, BMX, ANKRD29, SLITRK5, COL14A1, HNMT, TRAF1, SPTB, PACS1, TCIRG1, MPPED2, RHPN1, GBX2, DBX1, LASP1, KCNG4, THSD7B, HS3ST5, RRAGD, JDP2, ZFHX3, ITGB3, VAT1L, FTCD, GRIA1, IL12A, CRYM, LRRN1, NDN, FOSL2, CNTN1, SLC4A8, CARMIL3, RHBDL1, FRMPD2, AQP1, GDF10, TNFRSF12A, COL6A3, CXCR4, GSAP, KRT19, TOX2, CUX2, BACE2, TRABD2B, KANK3, CFD, C10orf143, ATP8B4, SLC44A5, CPS1, EDNRA, HYAL1, SLC27A6, RBM47, OLFML2A, NR4A3, RBM3, CDS1, LEFTY2, ISG15, SLC7A4, MT1E, CDKL2, PAPPA2, TNIK, HIRIP3, CORIN, FILIP1L, SNTB1, TNFAIP6, TPPP, EPHX4, ADA2, OTOF, CCSER1, SSC5D, LPAR1, RAB6B, COQ2, GREM2, MYO7A, LOC102724197, H3C7, SERPINI1, CCDC110, BHLHE40, BIRC3, ENC1, SCN7A, HAP1, PROM1, TP53I3, MAGEC2, SEC16B, POU4F1, ARHGAP18, PIWIL1, ZDHHC23, ESPNL, PRELP, ZBTB7C, PXDNL, ZNF556, RYR1, VPS13A, PRKCG, KIF5C, LOX, KREMEN2, ZFPM2, COL1A2, CAVIN2, CDX1, TGFBI, C5orf46, PPP1R3C, NPY, DAND5, STS, KIF26B, CCDC183, ATP2B3, CHST15, PGGHG, PRTG, CNTNAP3B, FOLR1, SLAIN1, LGR5, THSD4, FGFR3, EDEM1, KIF12, TMEM266, FBXW12, TMEM169, CYP27A1, CFAP65, SCN9A, RASGRP1, SLC27A2, NPFFR1, CCDC74B, TRABD2A, FBN1, GPM6A, TMEM200B, TMEM170B, NEUROD1, PRSS23, IL15, H2AC13, TSPAN8, MAP7D2, ABHD2, CLEC4A, H3C4, GFPT2, LEFTY1, CD274, MYT1, TUBB4A, ADAMTS14, STPG2, LAG3, A2M, PLSCR1, DUOX1, AK5, CAMSAP3, ISOC1, PAQR5, KRTAP5-2, DEGS2, EPB41L4B, COL23A1, ZDBF2, MRGPRE, L3MBTL1, CCN6, SCUBE1, RAX, GOLGA8O, MAPK15, PAK5, SFXN5, ARHGDIG, HRH3, CLDN9, COLEC11, CNNM1, SYT5, PCSK6, XKR8, ANO5, NELL2, BTBD6, BMP4, MB21D2, LBX2, LOC102724971, TNS2, KCNB1, FOXI3, AQP10, SAXO4, NEK6, COX6B2, CRISPLD2, ITM2A, KIF19, CITED2, SH3BGRL3, ZNF521, GCKR, NRSN1, TMEM163, C14orf180, ANKRD18A, LAMA5, BMPER, SULT1C4, ADAMTS1, TLR5, SGMS2, LRRC32, RBP3, NEU4, ERBB4, GDPD3, RNF207, PFKFB4, SH3TC2, DKK2, FAM131C, PCDH10, WNT10A, RASSF10, CRLF1, UNC5B, OSMR, TFPI2, LAMA1, OSGIN1, IGFBP5, KIF1A, ID1, RDH10, GOLGA7B, RASA3, JAK3, SEMA4A, IGSF10, MKRN2OS, GOLGA8S, VGF, ZNF404, GPR37, PPFIA4, PPFIBP1, PRKAB2, TRIM9, CTSB, COL3A1, MYT1L, TSPOAP1, NTM, MAP3K21, TLR6, CNTN2, CALHM5, DLL3, CAVIN1, PLPP4, MYO5C, WDR93, COL19A1, HTR3B, SPINK4, S100A3, GPR68, CCND1, SLC24A2, CD6, PDIA2, MOV10L1, EDIL3, GOLGA8Q, CAPN12, SYNM, FBXO2, REP15, MAN1A1, RAB26, CHGA, APLNR, EVC2, TPBG, MEGF6, LUM, LYPD3, CYSRT1, TCEAL2, GASK1B, LRRC4, GPR176, LKAAEAR1, TPM1, H4C3, DNM1L, FAM167A, STRA6, NGFR, DUSP9, ADAMTS3, ANKRD65, GREM1, GLRB, HIF3A, OTUD7A, CASQ1, COX4I2, ATF3, CENPM, ITGA5, ETS1, CPNE9, IGFBP3, CGREF1, HHIPL2, C6, AKAP19, PDE7B, GJA1, KLF2, ZNF804A, C1orf162, HMGCLL1, ADI1, SLC2A12, FAM184A, TRIM67, CMPK2, PCDHGC4, CARD11, TNFRSF25, CYP26A1, KIZ, PRODH, CHRM2, EFEMP2, TAGLN3, STX3, TESC, TENT5B, PACSIN1, MFRP, SYTL1, RCOR2, MAP3K7CL, C9orf50, SLC5A5, MORN5, HBQ1, NIPSNAP3B, NMI, EFHC2, CFAP221, SIRT4, PRSS53, IGFLR1, RAMP1, COL9A1, COL6A6, TRIB2, RGS7, DQX1, TBC1D3C, ISLR2, GFRA3, NEURL2, ENTREP2, SIDT1, SSH2, HES7, SIK1, SSTR3, LINGO1, CCDC87, PRSS35, SYN1, PIPOX, VASN, CPAMD8, MUC1, METRNL, MTUS2, GNGT1, MUC5B, COMTD1, COL5A1, TLCD1, BRSK2, SNAI1, NTRK1, MPP4, ATP8A2, GBP2, CASP3, ADRA2A, DDIT4L, KCNQ4, DAPK2, DENND3, PNPLA7, PKP2, GRIA4, OBP2B, GPR78, GPX8, CHST9, EDN3, PGCKA1, TMCO4, AMOTL2, NOTCH4, RGL3, HRK, SLC6A12, ADD3, H3C8, HLX, DENND1C, C1QTNF3, FAM222A, PCDH17, PEG10, PHLDA2, EGR3, TMIGD2, GAP43, FAM89A, CFAP95, DLX5, RIMS3, CASP8, HOXA13, GRAMD2A, ITPKB, NRCAM, C1GALT1, PDZRN4, IFITM2, MYO15A, SFRP1, PKHD1, COXFA4L2, CHRM3, DLG2, ANO4, NUAK2, GPRC5B, VEGFA, EPHA8, FMN1, SAXO5, PRCD, IRF6, DRAXIN, OR1F1, H3C12, ALS2CL, PLIN4, PHYHIP, CFAP96, ASCL1, SERPINE1, NQO1, PTX3, AMER3, TSPEAR, LINGO3, KIF4B, VSTM2A, PILRA, PTPRU, SLC7A11, CHAT, IL12RB2, MYO3B, COL26A1, THPO, CUBN, TMEM191C, USP44, CLSTN2, SCG2, CHRNA7, RAMP2, TCF19, MGAT4A, SLC30A10, FXYD5, CATSPERQ, SHISA5, SMAD6, SDSL, HRH1, RET, IFITM1, GBA1, NTRK2, PHYHIPL, SIX2, CNTNAP5, DKK1, IGSF5, AGTR1, ENTPD8, CHRDL1, FMNL1, H2AC7, LAMA3, TK1, RFPL1, C10orf90, FAM219A, CRABP2, COBL, TRIM7, PLAGL1, FAM241A, SUSD5, HSPA1B, MMP15, LINGO4, MAP3K15, INPP5D, LMNTD2, CRYGC, ALOXE3, GPR83, ATP8A1, ASIP, PDK1, PID1, LRRTM4, APBA1, WTIP, TMT1A, LEPR, CDHR1, SVEP1, NDST3, PLPPR3, APOBEC2, ID4, PDE5A, SPINK5, CEBPD, HMX2, ATOH8, UGT8, GPX3, GBP4, PDGFC, SLC22A13, ARID3B, ICAM1, BHLHA15, TMEM26, NTNG1, PROCR, SLC2A10, CIMAP3, PLPPR5, TMEM74B, FLT1, NRG1, SLC51B, MYCL, SAMD11, KLF6, NR5A2, DCST2, MYZAP, IL13RA1, ROM1, DACT1, SIAH3, KCNS1, KIRREL1, EXPH5, LRRC55, MAPT, CARTPT, SLC8A2, HOOK1, PHF21B, DNHD1, H3C1, GGTLC3, EGLN3, CACNA1B, LRRC36, ADAMTS16, RSPO4, AJAP1, FOXC1, SLC9A7, IMPA2, GDF6, RGS4, CLIP4, PXDC1, CCL21, KLHL32, OCA2, GGT5, ELN, IKZF1, CD38, SPDYA, RASEF, PCGF5, KCNN3, NEUROG2, C2CD4B, SLC16A12, POMC, CX3CL1, ALPK2, GXYLT2, LDB2, DOCK2, TMPPE, ADGRL3, LIN28B, CFAP90, VWDE, S100A16, NEBL, CDKN2B, CRYBG2, MOXD1, IGF2BP1, SMIM3, HK2, IGF2, GPRC5C, NPR1, NKX3-1, EVX1, CCDC154, MUC12, SYNGR4, STK32A, CHRD, ESRRG, CRTAC1, FZD4, GDPD1, RHOV, SPRY4, TMEM100, HSPB6, CASKIN1, MYO1G, GPT, PLAC1, SAT1, PAEP, ARSL, FZD5, PRR16, AMH, HDHD2, S1PR1, RAPGEF4, NPTXR, SERPINB8, GRIN1, NKD2, ZNF385D, UNC79, MOCOS, TNIP3, PRKCA, SERTM1, SLC17A8, RAPGEF3, PNMA3, MARCHF4, MBP, HID1, CYSLTR2, CSRP1, PDE6G, CDYL2, POU3F2, MYO15B, BAALC, TGFB2, SLIT1, HTR7, PLK2, PEA15, EDN1, RUNDC3B, OAS1, PRDM11, HSPA4L, PTHLH, DNAH7, EVA1A, TAS2R5, NXPH2, SLC2A4, VWA5A, LSR, H4C8, PGM2L1, FZD1, RAB27B, HOXD1, DRD2, TMEM130, APCDD1L, SYT12, TMEM38A, TMEM37, EGR1, DIO3, TIMP1, LRP1B, ASL, FGF23, S100A13, GIPR, TLR3, KCNT2, MVP, GAB3, NPPA, FAM124B, E2F8, ASIC4, TLCD4, SHANK2, UTRN, LLGL2, PLXNA4, LIAT1, TMX4, RORB, DIRAS2, RASSF4, DLK1, RASD2, PSTPIP1, DCN, INS-IGF2, SGK1, SRRM4, TLE3, ST3GAL5, INSL3, GABRD, PRIMA1, ARMH1, ADAMTS10, VTN, PROX1, FGD5, DMD, TMED1, KLF9, TENM4, PPP2R2B, ADAM12, TRIM73, CEMIP2, LCN15, ID3, TLR4, DOCK10, CPA1, ICA1, PTER, AIFM3, MAMDC4, TBX4, FLRT1, ZDHHC19, CORO6, NPPC, GSDMD, GRIA2, STC2, CFAP74, N4BP2L1, PPP1R13B, RGS13, CGA, ADAMTSL2, SNCAIP, PRKAA2, TCERG1L, PSCA, RHOJ, TMEM278, LSP1, CDH3, PTGS1, DISP2, AGT, PRSS56, SV2C, CHRNA1, OPRD1, SHISA7, PLPP3, FCMR, NYAP2, SLC1A1, PDGFA, SYT3, TDRP, JAG2, ARHGAP36, MYC, MGLL, SUSD2, NEFM, SGK3, TRIO, GRIP1, ZNF385C, MEGF10, SHBG, BCL2, TMPRSS5, DHRS3, PCDHGB4, STARD4, WFIKKN2, ID2, ACOXL, NUDT7, PALMD, UNC13A, ARHGAP22, LATS2, CDH15, MYCN, SH2D2A, SMIM17, GABRB3, SYT8, FRMPD1, PCOLCE, PYCARD, NEIL1, RGS11, ST3GAL1, HSF4, RIMKLA, HSPA12A, FSTL3, FGFR2, INHBE, SOX9, TNFRSF19, DEPTOR, SPTBN4, CDO1, PTCHD4, COMP, WIPF3, LRRC4C, ALDH1L2, CBLN4, DDR1, NUAK1, WDR97, PPP1R15A, HTR2B, C1QL3, HAPLN2, GPC2, GAL3ST1, NPEPL1, TDRD12, SYTL5, NPY4R, PTPRE, SNX32, DOCK9, SHANK1, PCDHGA1, PHETA1, PLCE1, GPR158, VSIG2, VDR, HTRA1, CALCA
